Source: Rummagene, which extracts columns of genes from supplementary tables. Genes are given as human symbols even where the study used another organism, and not in the table's order.

Genes (9): SP2, SP3, SP5, SP6, SP9, SP7, SP1, SP4, SP8
Column: 41598_2024_59133_MOESM1_ESM.docx-11-Sampling_point; 41598_2024_59133_MOESM1_ESM.docx-12-Sampling_point; 41598_2024_59133_MOESM1_ESM.docx-13-Sampling_point

Paper: PMC11006942
